Paper: PMC8602037
Source: Rummagene, which extracts columns of genes from supplementary tables. Genes are given as human symbols even where the study used another organism, and not in the table's order.

Column: 41388_2021_2055_MOESM1_ESM.xlsx-Supplemental_Table_S1-Unnamed_3
Caption: curated and annotated database of the >900 genes/proteins implicated in platinum response (Supplementary Table **S1**)  Table S1
Genes (937): HIC1 BRCA1 FZD8 ACTA2 FLT4 SACK1B RPSA AKR1C1 MSH3 POLQ KIT FEN1 ATP11B PARP2 EP300 SFN FANCM PDGFRA MUC16 CLN3 RPS6KB2 FLNA MMP7 RGS10 EXO1 HSF1 TBX2 GPBP1 PMEL CLDN4 NHERF1 PAK1 FOS EIF4G2 ERBB4 PSMB10 PIWIL2 TOP3B JUN ATF2 CLDN7 CCN2 EIF2S1 FOXP1 CDK7 AIFM1 IGF2R AKR1C3 PIM1 MET VDAC1 HDAC3 RHOA JAG1 TNFAIP8 PLAA RADX PDXK ATG14 WWOX PTAFR MICU1 IL6 GREM1 FN1 DDIT3 G6PD MYC PIK3CB NRP2 PPARGC1B TIE1 ID1 SMPD1 PFKFB3 SUSD2 RASSF1 XRCC2 PPM1D CYP2E1 CRYAB GREB1 KDM3A CD24 TOP1 FAU BAG3 ANXA2 POU5F1 FOSL1 TGFBI BCL2L1 UCHL1 BAK1 TEAD4 AKR1B10 AKR1C2 SCRIB KMT2C NRAS BRCA2 NOX5 NEDD4 DUOXA1 PGRMC1 ZNF93 CAPN1 MAPK14 CHD4 PAPSS1 PGK1 SCAI KDR SERPINE1 PDGFRB GCLM FUBP1 RIF1 PRKG1 PEA15 ST6GAL1 KRT10 NUP62 KRT1 BNIP3 CAVIN3 NANOG PML ERN1 GLS DOK2 CHEK1 CSF1 EGLN1 XBP1 REV1 PSMB9 MAFG PDIA3 GFRA1 FADD TERT WFDC2 TLK1 RPS6KA3 USP13 DYRK2 ABL1 PHB1 MAPK8 NES BAP1 DVL3 ERCC1 TXNL1 PKM RPS6KB1 GPX4 ABRAXAS2 SLC22A1 CCL5 IKBKE KISS1 POLN IL11 PBXIP1 ZNF143 CEBPB HECTD3 MCM9 ITGB8 BARD1 NPM1 XRCC1 SMO SLC39A4 ERBB2 ATP6V1C1 TRIP13 S100B RELB MT-CO3 CLPTM1L IFNG UBE2T SLC40A1 KRT18 FSTL1 S100A4 HSPA1B LMO4 ARNT TET1 RECQL4 CDK2 BBC3 PRKCD MT3 MAPK11 SLC2A1 GLI1 FOXC2 TRO IL22 SNAI2 ANXA4 RHOJ TFRC CASP12 RAD51 ZEB1 FANCD2 DDIAS UGCG ERCC5 AKT1 ABCG2 ARIH1 COL1A1 CCNI CXCL8 EGFR MAPK9 PDK4 BSG TRAP1 IGF1 GDF15 RBMS3 FOLR1 HOXA13 MCL1 PIK3CA STAT5B SIK2 BIK EIF2AK3 YY1 STAT5A ABCA8 ACVR1C MOAP1 PPP2R2A ERBB3 IL1B MVP ZBTB7A SLCO1B3 IGF2 ACTN4 WDR48 ASS1 RFC1 PALLD SPARC TMEM205 APC ATMIN ADAM17 MAPK12 HSPB1 YBX1 TIMELESS SOX17 NOS3 NOTCH3 CHEK2 RPA2 MYD88 TNFRSF10A EZR UBE2S CASP7 ATRIP RPS7 HDAC1 TRIM27 TET2 ORAI1 PDPK1 MTOR RUNX3 GSTM1 ROR1 SIRT1 GPX3 PRKAR1A BID MBNL1 TUBB3 ITGA5 STAT1 POLD1 MUTYH ENPP2 HSPD1 BCL2L11 KAT8 TNF TXNRD2 EPCAM SMURF2 NEDD8 ABHD2 LAMTOR5 RIPK1 NEK11 ARID3B GSS COL3A1 UVRAG MACC1 LIG3 TP73 EIF4E CUL4A PXN RAB5C SIX1 RAD23B PIM2 CDC37 KLF5 S100A9 ALDOA YTHDF1 DIRAS3 DAPK1 RRM2 DUSP6 TOP3A HGF NAP1L3 GJA1 KAT5 USP1 MAP2K3 MIEN1 URI1 SOX10 SLX4 PINK1 LATS1 CIP2A NAV3 NID1 TP63 ATF6 FANCG CD40LG SRPK1 TGFB3 LIN28B KRT5 TGM3 SLX1A SOX1 MT2A ABCC1 EIF3G YWHAG KLF4 P4HB GSTK1 RAB8A BMI1 ITGB6 NBN SOX8 CCN1 LUC7L3 FOXO1 SMAD4 TXN ALDH1A1 JUND CHUK MAP1LC3A PDGFD MAPK3 GSN POLE3 CDK4 ILK AXL STAT6 SLC31A2 MMP10 CDC7 LNPEP PRDX3 BAD MGAT5 PDCD4 CSF1R CDK5 CDH1 DACT1 FOSB PHGDH BMPR1A KRAS GOLPH3L LTB4R2 KAT2B IGF1R FAAP100 IL24 NTS SRSF4 WWTR1 ATP7A HIF1A SLC1A5 IL7 POLB YWHAQ SLC25A1 GADD45A CASP8 POLD2 TEAD3 BIRC7 RAD54L CD274 CD44 VHL IL25 ATG7 NOTCH1 GSR SOX2 S100A7 DVL2 TP53 ITPR1 ATP1A1 EGLN3 FANCE MAL BRIP1 BCL2 TRAF2 FGF1 CDH2 ABCC2 E2F1 PRKRA TRIM65 CXCR4 PGD ARHGDIB ERCC6 NTSR1 GSTP1 MNAT1 IGF2BP1 RB1 POLD3 DAPK3 HCFC1R1 RECQL MGAT1 RPL37 SMARCE1 ITGB1 PRSS1 HOXB7 ENG XRCC6 STING1 NEDD4L ATG12 TXNRD3 NQO1 PIK3R1 CD8B HOXB13 NTHL1 SLC27A2 HMOX1 HOXB4 PTPN3 ABCB1 PARK7 BLM MLH1 CUZD1 DNMT1 CYP1B1 TGFBR1 SPP1 XRCC4 NFKB1 AGR3 TBCE AREG SHC1 LDLR CARD10 DIAPH3 ABCC3 MEN1 ITM2A RBBP8 EGR1 TMEM97 GGNBP2 PMAIP1 FH IKBKB H2AX ETS1 DICER1 TXNRD1 BIRC2 PIK3CG PBX1 CUL3 ROR2 RBM17 NDUFA13 MDM4 CLU HMGCR MT1A MAP2K1 KRT8 ATP6V1A SLC22A3 SRPK2 JAK2 PRKDC GNPTG RNF2 MMP9 RAB18 ATP6V0B ERCC2 FOXM1 RPS6KA1 IL1A DYNLL1 SOD1 BHLHE40 RBM3 PDK1 EGF ATP6V1E1 ICAM1 BIN1 TOPBP1 USP37 NT5E FGFR2 MSH5 CDKN2C XPO1 POLH TGM2 TNFRSF12A BIRC5 HELQ EDNRA EZH2 ERCC3 UIMC1 PPL CAV1 HSP90AB1 CASP4 PRKAA1 MAD2L2 ARID1A HIPK2 PRKCB ATR IRF1 MMP2 WWP2 DUSP1 DAXX RNASET2 ERCC8 NKX2-8 TGFB2 MDM2 GSTA1 ABCD2 CD8A XPA PAK5 MCM8 DDR1 PER2 HSPA5 CLIC1 CCND1 PRKAB2 CLOCK ATG5 SHCBP1 XAF1 HNF1B CDK12 ITGB5 IGF2BP3 UBR5 CCR9 LRRFIP1 MAP3K5 STK4 HMGB2 PIK3R2 HTRA2 EIF4EBP1 USP22 HDAC4 SLC46A1 SENP1 TP53INP1 TLR4 NFE2L2 XPC XRCC3 CCL2 GSK3B TAB3 PDZK1 TP53BP1 LCK POLK SDHB HEY1 RET CASP14 DDB2 NTRK3 USP35 STAT3 PAXIP1 PCLAF POSTN ATP6V0D1 MAPK13 PROM1 NACC1 SNAI1 COL6A3 CD40 NEIL2 FANCI RAD51D SETD2 MITF RAD52 ITGA6 UCP2 POLM RFC2 ANXA3 TGFBR2 TEAD1 FOLR2 GSTT1 LIG4 PCNA CTNNB1 SREBF2 DERL1 COX17 AURKA SGK1 MAPK1 ALKBH3 SESN1 ATM FGF2 RAD51B GADD45GIP1 CFLAR HSP90AA1 DKK3 KMT2B ATP6V1B2 STK17A ADAM10 L1CAM CDKN1C BRD9 ATP1B1 FASLG MME PLK2 TMEM98 HOXB3 CBS TNFSF10 DHFR NR1I2 TOP2A TPT1 ABCB5 CCDC69 C1QBP NFKB2 CLDN3 CDKN1A APAF1 AQP2 FANCC HOXA4 MAP2K4 AKT2 ALDH3A1 MAP1LC3B PTGS2 SOX9 EIF3A ADAM9 REV3L E2F4 MELK SLC7A11 MZF1 APEX1 GABPA PAX2 RPS4X PAQR3 YWHAH NOS1 CCNA2 CDKN2A BECN1 XRCC5 BMP4 NF1 LRRC8A RPS20 SDHC ATF3 SLC3A2 RPL36 TRIB2 SLC22A2 LRRC8D VEGFA MUC1 CASP2 HOXD8 HSPA1A PALB2 RIPK3 SRC TFAM SMARCA4 ENO1 RAC1 JUNB DCLRE1C CPT2 BEX3 SLC19A1 FAP CDKN1B NF2 TIMP2 FBXO32 SIRT3 SLC2A14 PRR13 DRAM1 CHMP2B AATF ERCC4 GAS6 HROB MMP19 MTDH EMSY KEAP1 KDM5A SLFN11 CAD DDB1 ABCF2 RAB7A MSH6 GLS2 PARP1 BCAT1 MALT1 PRKAB1 HK2 CCNE1 FANCL SERPINB3 CUEDC2 CXCL12 THBS1 FAT1 ATP7B RAD50 LRP1 PDXP E2F2 CREB1 FAN1 EPHA2 AKT1S1 SPINK7 TAP1 STK11 GPRC5A MUS81 FAS YWHAZ NAPSA FANCF CASP6 CDC42 PTEN SRSF2 MRE11 CD55 BCL2L2 GSTM4 KCNMA1 SERPINB2 TLX3 SQSTM1 CAMK2D RORC STIM1 SFRP5 ABCC4 FANCA H6PD AMFR CDCP1 KIF20A MSX1 BCL2A1 PTGER3 PLK1 EME1 RELA PTK2 MMP20 PPP2CA ARL6IP5 ACSS2 MAST1 PTCH1 ANKRD1 NR4A1 MAP3K7 COX7A2 VIM BAX EHD1 RPA1 MGMT RGS17 E2F7 TXNDC17 MUC5B HMGB1 GCLC PNKP COL11A1 CAPNS1 CLDN1 GOLPH3 PARG TIGAR NCOA3 TGFB1 TIMP3 PMS2 FANCB CXCL10 FASN RAD51C BOK PRKAA2 DCLRE1A GGT1 ATF4 VCAM1 MAP3K1 TAB1 IL6R TNFRSF10B SOD2 CTNNA1 EMX2 PRKCA XIAP MSLN YAP1 NOS2 UNG DKK1 CASP9 MTRR SAV1 PPARGC1A BIRC3 SAT1 CCL25 DCLRE1B SDHD RAB25 FOXO3 FAM168A LGALS3 ZEB2 TMEM88 CASP3 LIN28A DSG1 PODXL FAAP24 HBEGF ABCC5 MSH2 IL17A SLC7A5 TIPE2 GLI2 SMARCA2 SLC31A1 AMBRA1 METTL6 TWIST1

Column: 41388_2021_2055_MOESM1_ESM.xlsx-Supplemental_Table_S1-Unnamed_4
Caption: curated and annotated database of the >900 genes/proteins implicated in platinum response (Supplementary Table **S1**)  Table S1
Genes (929): AKR1C2 ERBB3 STAT6 S100A4 REV3L PARP2 WDR48 RBMS3 XRCC6 MME RUNX3 SAT1 WWP2 PALLD ACTN4 CDH2 RPS7 S100B GPX3 ABCC2 MCM8 HELQ POLD3 ETS1 SENP1 FOXP1 TLR4 CSF1 STK11 FASN PDXK TEAD3 GPX4 GFRA1 ERCC6 RAB5C MICU1 VDAC1 CASP3 RASSF1 CD55 ALDH1A1 EIF4E TRAF2 SMARCE1 BAX SFRP5 SLC22A2 RPS6KA3 TRAP1 IFNG GGT1 ABCC5 DUSP6 TMEM97 SLC31A2 USP37 IGF2BP3 SMARCA2 ATP1B1 NPM1 GSTT1 FZD8 PAK1 KIT KLF5 ERCC4 CD8A SMO PDXP TOPBP1 NR4A1 HMOX1 MUTYH BMP4 HOXB3 YWHAH BOK POLQ HCFC1R1 GOLPH3L UBE2T PRKCB PIM2 PXN TRIB2 PDGFRB TOP3A NRAS SOX10 PTCH1 MAFG PER2 RADX CRYAB DDB2 FAAP24 ATF4 LMO4 FANCG BRCA1 HTRA2 GSR NR1I2 DRAM1 ARID3B PARG TXNDC17 USP1 VCAM1 TLX3 UGCG POLD1 RPS6KB2 MAP2K4 SERPINE1 FAN1 FADD ITGB8 CCND1 ATM ATP7B SMURF2 SLC40A1 ERN1 APEX1 RPS4X ZNF143 MSH3 UCP2 ACSS2 TIGAR CASP4 EHD1 GGNBP2 MT1A CD40 GSK3B TRO IGF2BP1 TNFRSF12A HSF1 CHD4 MAPK11 CD24 XRCC2 MAL RELB SOD1 SMPD1 DOK2 CDK2 PDCD4 MCL1 MET TAP1 PTGS2 VEGFA IL1B CCNE1 NTS RHOA TGM3 TP53BP1 JUND EIF2AK3 AIFM1 ATP6V1A PAQR3 YAP1 CCL2 LRP1 HMGB1 BIK MGAT1 RB1 SLC31A1 CAMK2D S100A9 BIN1 CUL4A RGS10 TNFRSF10B TXNRD2 NF1 TPT1 EGLN3 PDK1 SLC7A5 CEBPB TNFRSF10A ERCC2 MAP2K3 E2F2 LATS1 MAST1 XAF1 EPHA2 CLDN3 RAD54L ORAI1 MAP3K1 CUZD1 STAT1 RECQL FUBP1 ADAM9 AMFR RET RHOJ FANCL AREG SLC2A1 LUC7L3 SLC3A2 RAD51 ABCB5 XBP1 P4HB TGM2 SNAI2 PLK2 AKT1S1 SLFN11 LIG4 RPSA CD8B TAB1 PTPN3 RIPK1 GSTK1 CDK4 ATP6V0B L1CAM AXL ROR2 ITGB6 ABCF2 XRCC3 SREBF2 CASP2 AQP2 FOLR1 CPT2 COX7A2 NF2 MMP7 MUC1 MAPK12 PSMB10 MUC5B BCL2L11 PAXIP1 BCL2 SLC2A14 FANCM IGF1R CXCL8 IGF2R PHGDH SOX9 ANXA2 TFRC CASP7 DYRK2 KDR PIM1 CDH1 MAD2L2 MAP3K5 PAK5 IL22 DVL2 BMPR1A ATMIN C1QBP ENG TLK1 YBX1 GABPA TIMELESS ACTA2 GREB1 COL6A3 PPM1D PPARGC1A GNPTG SQSTM1 MSLN SOX8 CHMP2B PGRMC1 E2F7 TWIST1 UVRAG DDB1 SLCO1B3 HOXA4 NUP62 MMP9 POLM CYP2E1 WWOX SLC1A5 TET1 KDM5A PDPK1 POLD2 KRT1 PRKRA DKK3 TERT LTB4R2 NCOA3 GJA1 MELK ATP6V1B2 ATF6 STIM1 CUEDC2 MT3 FEN1 RPL36 CCNI FANCD2 ABCC1 ALDH3A1 SIX1 HROB HBEGF ARID1A SNAI1 CLOCK MAPK9 FOXO1 TGFB1 SHCBP1 FSTL1 SRC CASP12 NAV3 PTAFR PSMB9 NFKB2 ALKBH3 EZR EME1 CAPN1 CHEK1 HDAC4 XPO1 IRF1 HDAC3 DVL3 SACK1B SLX4 MGMT MUS81 E2F4 KRT5 HMGCR IL6 POLB TAB3 RIF1 PRKAA2 YTHDF1 HNF1B CXCL12 TP53INP1 BECN1 KAT8 VIM PROM1 CXCR4 FAS IGF2 MDM4 ASS1 MAP1LC3A ATG14 CXCL10 RNF2 ERCC5 CDCP1 GADD45GIP1 CDC42 CLDN7 ATR ROR1 PDGFRA LNPEP IL11 UIMC1 MAPK8 LGALS3 GDF15 GADD45A BARD1 ZEB1 ATP7A MT-CO3 PRKCD MTOR BCL2L2 SLC25A1 XPC TEAD4 TGFBR2 LAMTOR5 CDK7 PMAIP1 GCLM XRCC5 CAVIN3 KEAP1 PRSS1 FBXO32 SMAD4 CTNNA1 AGR3 CD274 PIK3CB SPP1 NANOG RIPK3 ATF2 TFAM BAD SETD2 WWTR1 CD40LG FANCB TIPE2 FOS RAD51C CDKN1B PKM SRPK1 PRR13 RBM17 SUSD2 PBXIP1 EXO1 MOAP1 ABCC4 MSH5 TP73 UCHL1 SLC27A2 MMP10 NBN AATF RFC2 SIRT3 SMARCA4 BIRC2 RAD52 TET2 METTL6 UNG CARD10 LDLR CLU EPCAM CAV1 ADAM10 CDKN2A FASLG CCL25 HDAC1 MZF1 NOS1 NFE2L2 ATP1A1 HECTD3 ATP6V1C1 SHC1 CLN3 JAK2 JUN CTNNB1 TIE1 PGD PPP2CA RAB7A TXNL1 XPA ERCC3 COL11A1 SAV1 RPS6KB1 APC SERPINB2 RAB8A DUSP1 IGF1 PCNA CREB1 GCLC CLIC1 NAPSA ADAM17 MMP2 CLDN4 USP13 PTK2 PRKDC SIK2 HGF NKX2-8 MAP3K7 MNAT1 FOSB PRKCA BLM SCRIB XRCC4 LRRC8D RAC1 MT2A CASP14 ATRIP KMT2C PRKAR1A KRT18 PRKAA1 LCK ZNF93 GSS CD44 TNFAIP8 KAT2B LIG3 IL25 DNMT1 KRT8 LRRFIP1 ARL6IP5 ERCC8 YY1 FN1 DHFR KRT10 TRIM27 MSX1 PRKAB2 HSP90AA1 TBX2 LIN28B EMX2 ABCD2 YWHAZ VHL HIPK2 MAPK3 DERL1 CDKN2C REV1 GSTP1 SCAI EZH2 POU5F1 ALDOA AKR1C3 SOD2 TOP1 DDIT3 PLAA RPA1 ANXA4 MDM2 GLS ZBTB7A PODXL SOX2 ABCB1 IL24 NT5E NES ARIH1 CHUK EGFR BRIP1 SRSF4 YWHAG SFN RPS6KA1 PDK4 IL7 RFC1 GLI1 ANXA3 PTGER3 DKK1 PBX1 XIAP MAP1LC3B EMSY FOSL1 EDNRA RECQL4 NOS3 ATP6V0D1 MGAT5 TNF E2F1 RAB25 UBE2S KRAS ACVR1C ITM2A MCM9 TOP2A BAK1 NOS2 PML STING1 DIRAS3 DAXX HSPB1 TP63 MAPK1 SRSF2 CLPTM1L AKR1C1 FOLR2 ENPP2 PRKAB1 PAX2 ANKRD1 SLC46A1 TOP3B RPL37 TP53 PFKFB3 LRRC8A ITGA5 FANCA H6PD NQO1 NEK11 GAS6 POLN GPBP1 RPS20 IL6R FAAP100 NDUFA13 AURKA DCLRE1C PIK3R2 MLH1 TRIM65 BCL2A1 HIC1 MSH2 AKT2 KMT2B CBS G6PD MRE11 NEDD8 SLX1A RBBP8 ATF3 FANCC FGF2 STK17A CCN2 FANCI IKBKE BCAT1 PDZK1 MALT1 PAPSS1 PDGFD CHEK2 HOXB7 FANCE BHLHE40 NID1 KDM3A FAT1 ABL1 RORC SPINK7 TGFB3 ITGA6 DCLRE1A FGF1 NTHL1 PPARGC1B FLT4 PARK7 CLDN1 TMEM98 SRPK2 GPRC5A ERCC1 PALB2 SLC39A4 MTDH BIRC5 SGK1 MAP2K1 MVP KISS1 ERBB4 BBC3 CASP9 PEA15 PRKG1 CFLAR RGS17 POSTN STK4 EGF DDIAS GLS2 PGK1 DSG1 IL17A YWHAQ NOX5 PARP1 HSPA1B BRD9 PINK1 NEDD4 DYNLL1 GSTM1 SOX1 CASP6 HSP90AB1 TXN EIF3G RAD51B CCL5 TNFSF10 MMP20 BMI1 STAT5A ST6GAL1 CASP8 CDKN1A BAG3 ITGB5 TGFB2 SESN1 PNKP PIK3CG KCNMA1 TGFBR1 SDHC NTRK3 POLE3 MBNL1 BCL2L1 PIK3CA KIF20A ATG7 MYD88 GREM1 DDR1 HSPA5 TUBB3 XRCC1 STAT5B SLC22A3 EIF4G2 RAD23B ATG12 PHB1 COX17 CSF1R ARHGDIB ABHD2 KLF4 ICAM1 CDC7 EIF3A HOXD8 BNIP3 UBR5 FOXO3 GOLPH3 DACT1 AMBRA1 RRM2 GLI2 TBCE DAPK1 DUOXA1 EIF4EBP1 EGLN1 IKBKB MITF CIP2A RAD51D FOXM1 GSTM4 SLC22A1 WFDC2 CDK5 PRDX3 PMS2 SPARC FLNA LIN28A TMEM88 HIF1A RBM3 HOXB13 SERPINB3 RAD50 SOX17 COL1A1 PDIA3 FANCF GSN RNASET2 NACC1 CDK12 MAPK13 ABCC3 FAP TRIP13 APAF1 NRP2 MYC MACC1 MIEN1 ATP6V1E1 PTEN BEX3 SDHB USP22 CAD MSH6 ENO1 RPA2 ABCG2 ATG5 RELA PPL TXNRD3 RAB18 PPP2R2A CYP1B1 MMP19 KAT5 HSPA1A POLK S100A7 BIRC7 FAM168A ID1 ITGB1 IL1A TEAD1 DAPK3 SDHD FH MTRR TIMP2 BAP1 NAP1L3 NTSR1 CCDC69 BIRC3 USP35 FGFR2 HOXA13 ATP11B NEIL2 CUL3 MUC16 ILK TXNRD1 PCLAF DCLRE1B PIK3R1 CDKN1C EIF2S1 ZEB2 TIMP3 H2AX PLK1 COL3A1 MAPK14 POLH CCR9 DIAPH3 PMEL CCNA2 HOXB4 GSTA1 FOXC2 NOTCH1 JUNB BSG AKR1B10 NFKB1 PIWIL2 DICER1 TGFBI EGR1 JAG1 ARNT MEN1 NEDD4L THBS1 HSPD1 TMEM205 HK2 NHERF1 ERBB2 SLC7A11 FAU BID EP300 HMGB2 BRCA2 STAT3 SIRT1 SLC19A1 HEY1 AKT1
